Paper: PMC10894237 (part 8 of 23)
Gene lists read by software from the paper's tables and supplementary files (Rummagene). Names were converted to human gene symbols, whatever the organism studied; row order is not kept.

Column: 41467_2024_45902_MOESM10_ESM.xlsx-Tab3_GSEA_GMT_Gene_Set-Unnamed_63
Genes (223): HPGD, ING1, CFAP69, CX3CL1, NUMA1, FBXO5, H2AC1, FIRRM, AOPEP, NOX5, LSM4, DENR, ASNS, MT3, POM121, SNAPC4, VIPR1, EPHB4, NAT10, TRIP13, GALNS, WWOX, CCN1, PCGF5, HMOX1, ADCY1, TNNT1, E2F8, NFIA, DCANP1, POLR2C, DGKQ, DPYSL4, EGFR, PPM1E, DNAJB6, GPR87, IL11RA, CXCL8, PIEZO2, ACYP1, PLD4, FBF1, SLC24A3, CCNE1, PFKP, SLC16A3, BICC1, PMP22, CXADR, PHOSPHO1, DENND1A, IL17RD, ETV1, MELK, HDAC4, NTAN1, GOLM1, TXK, MAP4K1, MCM4, SPTSSA, PICK1, RPL12, DDX3X, ASF1B, GM2A, ATP8A1, RPL7A, CUL2, WSB1, IGF2, BTG1, C11orf96, LRRC1, PLEKHA4, FBLIM1, NDUFS8, STK38, PNPLA3, MAFF, MOG, EDN1, MYCN, TXLNB, TMEM97, NAP1L2, CGA, GUK1, FOXK2, TMEM87A, HSPA1B, KDM6A, LONRF2, RIPPLY3, ARHGEF40, CAT, PDCL2, CDC20, CHRNB3, XBP1, CREG2, BNIP3, CAPZA1, H3C10, BCL10, SCN3B, UROS, BYSL, PRDX2, SYNPO2L, ANOS1, ZNF264, GJA5, NEFL, ANKZF1, DDN, NACA, MNT, ENTR1, MCTP1, IER5, GMPPA, VAMP2, RAD54L, CAV1, SMCO4, SLC22A5, BMP2K, H4C5, RNF181, DLGAP5, TSG101, CD84, KCTD12, TJP2, SDR16C5, ADRB3, VASH1, NDST2, UNC13A, STATH, ZNF280C, TGM2, PRKAR2B, ZNF521, SLC25A5, CENPL, ZNF280D, KLHL23, NDUFS5, AQP6, PPP1R13L, MCM5, DCC, CUX1, E2F5, MEF2A, C4B, DENND2A, LRIG1, PCTP, VIM, ARHGDIB, SLC68A1, LUM, CCND2, MAGI3, OIP5, ROR2, DBI, GPS1, TNKS2, PFDN2, KCTD15, POLE2, DUSP7, CAPS, FOSL2, P4HA2, DRAM1, FKBP1B, CCND3, SPARC, D2HGDH, G6PC3, CACNA1C, ADGRA2, PGM1, HACL1, BUB1, NDUFC1, ATP6V1E1, SYTL3, SPEG, PCDH17, AHSG, ULBP1, AP2S1, DHX15, FLNB, LHFPL2, CLCA1, HBD, LRTM3, ARIH1, MT1H, INTS9, ATL3, PSMD9, PHB2, EIF4E, IFIT3, DSTN, C16orf78, INTS13, ZBED2, CPNE2, CASP1, AP1S2, CEP170, NCOR1, ITGB8

Column: 41467_2024_45902_MOESM10_ESM.xlsx-Tab3_GSEA_GMT_Gene_Set-Unnamed_64
Genes (221): IGF2R, EEF2KMT, TSHZ1, PDLIM5, FAM53B, NEFM, ANKRA2, ZC3HAV1L, SLC33A1, TAF9B, GNAI2, PSMD14, PLOD2, CTNNB1, KIFC3, KIAA0319, CAMK1D, IPO8, TMEM158, CDK15, FEM1B, ATP8B3, SERPINH1, CDC20, PSMD10, MYO3B, RPL8, ALDH1A2, SPRY2, ZGLP1, ALDH4A1, SETD1B, TNFSF9, WFS1, CYTH2, SAA4, SRSF6, PDCD10, KARS1, KLK13, CDK14, NGFR, DCPH1, NEUROD2, NEU4, ESRRB, ERAP1, SOS2, CENPM, EIF2AK1, DRC8, SNCB, FHDC1, FNDC3B, HIRA, TFPI, FOS, TREX1, CLCA2, SURF1, ZNF518B, ATP2A2, BIRC3, AP3B1, ARAP3, RPS21, RNASET2, RCHY1, TMEM135, M6PR, TAP1, TBXT, EPB41L4B, SLC44A1, NEB, DNAJC7, L1CAM, MYD88, NECTIN4, TYK2, GPM6B, GAPDHS, AQP7, CDC27, JAKMIP2, CAP1, HLA-DRB4, ZNF521, CPNE9, DRAP1, UPF3B, TNFSF13B, RSBN1, CENPE, NUDT4, PPP2CA, H2AZ2, CLTC, GRTP1, PHTF2, DTX3, HEATR3, UGP2, DLK2, UBXN10, CUX1, GADD45B, SLIT2, HPDL, CBFB, TSC22D2, KALRN, SHISA5, FUCA1, CTPS1, GPI, EDIL3, TMEM176A, CHST8, H1-4, GON7, SSB, FBXO17, RXYLT1, TCF20, ZDHHC17, DUSP5, XYLT1, SLC25A6, CCDC169, TCEA2, LAPTM5, PIK3R1, KCNN1, MAPK1, RASA1, MAFK, PTPRC, RPL13, POLQ, LRIG1, CXCL8, NEU1, RPS9, PPP2R3A, WBP11, KBTBD11, MORC4, PDLIM7, BRCA1, MAZ, TSBP1, UQCR11, BAG3, ZNHIT2, RHOB, YRDC, TIE1, ATP7B, GLI3, PFKP, MYF6, LIMCH1, TIMMDC1, GNG11, CDK13, TXLNA, RUNX2, SACK1D, SYT11, GEMIN4, CCNB2, HJV, CA8, SNX18, NANOS1, TMCO4, DDR2, NBN, NDUFS6, LARP4, DUSP4, ZRANB3, BRF2, DHRS3, ABCC2, RNF187, CAB39L, ATOSA, MRPS18B, SOX9, UBE2J1, MPPED1, LRCH4, PEG10, CIP2A, NEO1, MRPL18, FIP1L1, IQGAP2, DBNDD2, SEMA3C, CRLF3, ELK1, SIVA1, PTX3, RNGTT, DNAJC13, GRB2, POLR2D, ATAD5, CEP85, SERPING1, CAV1, DNAJC2, ASNS, ALG6, CHAC1, TLE4, EXOSC3, ATP1B2

Column: 41467_2024_45902_MOESM10_ESM.xlsx-Tab3_GSEA_GMT_Gene_Set-Unnamed_65
Genes (221): POU4F1, SLC25A27, PDXK, DUSP4, CALCOCO2, SOCS3, ABHD5, FAR2, CNOT10, ADAM17, BLCAP, PHLDA1, CEBPG, TTC3, SRD5A2, HNRNPH3, INPP1, CDKN1A, PTGES, KPNB1, ASPM, CCN5, SORL1, MCAT, H1-0, ZCCHC3, FES, YY1, OGFOD2, FXR1, GRN, CD37, HK2, RFC5, PROP1, PGAM2, RPL41, CALD1, CEP97, PPP2CB, KCNC3, ALDOB, SEC24A, AP5Z1, SLC1A4, CLDN1, PRKAR2B, HMGCR, HNRNPU, ARL13B, PODXL, CASP8AP2, GINS3, RNF17, COLEC12, AJAP1, FGG, RPL9, ATRNL1, ST3GAL6, MALL, COL2A1, LBR, TSC2, ELK4, ACE, EZH2, CDH17, MANBA, FGFR1, RAPH1, DND1, CRABP1, DCAF11, SAE1, ATIC, C8A, RHOJ, H2AC21, NDRG1, CYP39A1, MAZ, NDUFA5, DOK1, PPFIA3, WWC3, EXOSC4, EIF2AK2, HCCS, GTPBP4, NANOS1, CCND2, CSPG4, ATP5PD, CCNB1, NDUFA3, NDUFS8, HELZ2, EIF4H, HIF1A, GTF2H5, HES6, BAZ1A, TNNT2, CHST1, KANK4, KCNAB1, FBXO9, HDAC4, CHMP2B, BHLHE40, CLASP2, SYT6, BATF3, ERAP1, SPRED2, PRELID3B, PRXL2C, TRANK1, SHOC1, DCX, TMX1, PCDH9, SBK1, CDK18, TNFAIP3, PCNA, HLA-DRA, WWOX, TRAF3, SAT1, AKT3, PSMD11, ISG15, UBE2C, POLR2E, SP6, SESN2, TRIM63, KDM3B, MYBL1, GULP1, CCL18, ISG20, VDAC1, PRPF40A, H6PD, ALOX5, CTNNB1, TMEM14A, BCCIP, PIK3R3, MFAP5, TNNC1, DAB2, DEK, MAL2, FBRSL1, ERF, ENO2, CAV1, GP9, STC2, TFRC, UPF1, DDX4, DNAJB4, FGD4, CDC25B, C17orf78, MCAM, MEDAG, SPOCK1, KMT2A, FMR1, OSCAR, RFFL, DIPK1A, ODAPH, SOD2, HYAL4, MDH1, IQGAP1, MYBL2, MYL11, GADD45G, SLC30A10, IL21R, GNL3, PSMA4, MYH2, TYRO3, PUF60, SLC16A1, GEM, TXLNG, TEX15, AQR, FZD4, SCRN1, BMI1, LGALS8, CCNE1, XRCC3, EFEMP1, CEP152, ST8SIA6, CD58, C4orf46, FOSL2, KCNF1, SLC1A3, CDC37, RAB4A, PITX2, PEX10, DHFR, PDS5B, CAMK2N2, NR3C1, TIPIN

Column: 41467_2024_45902_MOESM10_ESM.xlsx-Tab3_GSEA_GMT_Gene_Set-Unnamed_66
Genes (217): GPATCH1, COXFA4, TFAM, NEBL, ENSA, PTPRR, THUMPD2, CEP55, ALOXE3, HACD1, SPATS2, FUS, DENND5B, HCFC1R1, CCNJL, KYNU, MAPK12, TNNT2, CCBE1, ADCY10, POLD1, ETS2, UACA, CCNB1, XYLT1, GSK3B, SLC26A2, CWC15, CHD1, ABR, B3GALNT1, GLT8D1, NEDD4L, PPA1, UTF1, RANBP2, CTNNBL1, FBXO21, TBCB, DRD2, IQGAP2, BCL11A, DCAF7, IGF2BP3, DDIT4, GCSH, QSOX1, PIP4K2A, PGAM2, SYNPO2L, PDIA5, ASRGL1, DLGAP5, CDC5L, FZD7, FGF22, CAB39L, CDO1, DHRS2, BTBD1, PAQR4, AVPI1, RNASE4, MLXIPL, POM121, AKAP7, FGGY, NRBP1, PHF1, GMDS, CCN2, SAC3D1, UBA3, MRPL19, RNASE2, MUC2, ARHGEF3, TSPAN2, ENTPD5, RPL10, FJX1, SRSF3, PMS1, GADD45A, MEF2D, DAZAP2, ARCN1, CHTF8, SLC38A10, LIG3, RPS6KA6, KLF2, RAD23A, SCAMP5, IL13RA2, SEPSECS, POLR2F, CDC20, BCCIP, ATP13A2, WWC1, BFSP2, TSHZ2, ADCY2, DDX10, GOT2, MPP7, FGF11, TRIM62, NRAP, HOXB5, CCNG1, FGFR2, MTERF3, TNS1, HAPLN2, NDUFV2, MFSD12, CCR8, CAPN14, CRYGD, PVR, LIAS, DACT3, C8B, NRP1, ERI2, DRG2, HOXB4, CLCN3, SPINT1, SLC6A15, PCYOX1, RPS27L, ENDOD1, HUNK, PRKAB1, MRTFB, HMBOX1, RUVBL1, CHMP3, ERAP1, ADSS2, AJUBA, GPR135, DEDD2, EGR1, FCHO1, CDH24, EDN3, INSRR, LDHA, MAP2K3, PPP2R1A, IER3, EIF2AK3, SLC9A5, DMD, RBPMS2, MSH2, UBL4A, FAS, CCNG2, H1-10, ABAT, IPO7, UGT2B17, RAD21, SLC6A6, NAT16, PRAME, AIRE, PSMD12, PNOC, TAL1, JUND, KRT14, STC2, OSTM1, MAZ, AIFM3, ITGB4, PRKCB, PRLR, CD24, JAG2, CLIC3, DUSP5, NR3C1, MYO9B, MAFF, FBLN1, TOX, GRIN1, IL1RAP, KRTAP9-8, CS, CPVL, SREBF1, NET1, LHFPL6, CORO2B, GTPBP6, DYNAP, CDKN2D, ATOSB, MAGEE1, SUZ12, CCNB2, ARSI, ATL2, PFDN6, DPCD, TMEM229A, KIAA0319, TBX15, DTNA

Column: 41467_2024_45902_MOESM10_ESM.xlsx-Tab3_GSEA_GMT_Gene_Set-Unnamed_67
Genes (217): AOPEP, CTU2, GIT1, MSANTD4, SCRIB, BTBD10, KCTD9, HADH, ATP13A1, ORAI3, NTF3, ACTA2, UNC119, PSEN1, CCDC68, PCCB, SRF, POU2AF1, WNT11, TNPO2, TBC1D8B, PAN2, CLP1, CPE, TFDP1, LONP1, PLOD2, PSMD13, DIS3L, SCG2, ATIC, MAB21L3, CARD16, FGF9, KLF4, P2RY11, TMSB15A, CPAP, ITPRID2, SMS, SEH1L, ARF4, NFE2L2, MYH13, CLDN11, PRPF40A, NGF, EIF2AK4, OLAH, UBE3A, CTSH, CLCN5, ZNF45, BMS1, CDC73, RPL11, LRRC59, FLI1, PDE4DIP, DCLK1, ABI1, CX3CL1, FBLN1, RBL1, USHBP1, TAF7, TIMM13, TPM2, PRICKLE3, SYNM, MIS18A, DEPDC7, CCDC181, CCNE1, FUS, MYBBP1A, MTPN, UNKL, NOTCH3, JUN, SDC1, HIF1AN, EEF1AKMT1, GSTA4, GRIA1, ARPP21, GALNT2, MNAT1, CCN5, HDAC2, FASLG, FYN, CDK6, MAZ, TNS1, DAPL1, TXN, GPATCH8, OTULINL, CALM2, KIF20B, RACGAP1, CCN2, USP53, CD177, CYP51A1, DPY19L4, SLC24A3, CORO1C, PTK2B, PIR, TNFRSF10D, TRAF3IP3, IGSF21, SAXO5, KRT14, BRWD1, EXT2, ADAMTS19, PBK, ING5, ATP6V1G1, GPATCH2, CXCL10, CCR7, PPP4C, SNRPB, PTBP1, HPRT1, DUSP11, CES1, ATAD2, NDUFV3, MRPL3, PCNA, B3GAT1, ASAP3, CASP7, PPP1CA, NABP1, ARSD, CD38, NREP, HACD3, EGLN1, AQP3, MAPK3, POPDC3, IFIT3, RPL39, CEP57, DERL2, KRT16, TSHZ3, TUBB, MTHFD2L, HESX1, PGAM2, BCAT1, HNRNPA2B1, HNRNPK, ABHD6, NPY2R, ARSH, EPX, PHACTR2, CENPU, HNRNPUL2, F2RL2, PDLIM4, HBG1, STMN1, NT5C1A, LPAR4, NDUFA1, CIDEA, RGL1, VTN, PRODH2, H1-10, ERAP2, PHACTR1, SKP2, ZBTB7A, FARP1, SERPINB2, EPHX2, DZIP3, OASL, DUSP1, RPS17, NR0B1, LSM4, CSF2, CLSTN2, CRYGS, H2AZ2, ITGA4, PPM1H, ERRFI1, RSAD1, PTPN12, POLR2G, SQOR, CCL4, CEACAM6, GOPC, MMP15, CCT4, GNG3, GAS2, ARK2N, PRKACA, PPFIA4, CHD8, ANAPC16, RB1

Column: 41467_2024_45902_MOESM10_ESM.xlsx-Tab3_GSEA_GMT_Gene_Set-Unnamed_68
Genes (212): PPP3R1, VAV3, SLC25A13, MYL9, DNAJC7, S100A13, HACE1, PDK1, PLK2, DHTKD1, SLC22A1, PEX39, MADCAM1, ATP1A1, KYNU, ADGRB2, USP24, PRSS50, CLEC12A, ORC1, RRM1, IK, RFX2, POLR2H, TBXAS1, MRGPRF, PTPRG, MFF, TNC, NUP160, COL11A1, DMD, CKS1B, IZUMO1R, RPL12, ARFRP1, SNRNP40, HDAC9, USP9X, ASPHD1, ISYNA1, KLHL41, DCLK1, RECK, DGKE, RUNDC3B, EPHB2, EREG, DUSP3, MYLK4, HSPB7, STT3A, DLK2, NDUFC2, FAM50B, CDKL5, ATG13, WARS1, DUSP16, ASIP, NCALD, SENP7, JMJD1C, MFSD12, FBXL20, RAP1GAP, BUB1, ST8SIA2, PTHLH, TXNDC9, AGO4, NUDT8, POLR2L, C1orf146, B4GALNT3, RFPL2, SGCB, CEP57L1, HOXC8, TNFRSF11A, ATP5PB, NME4, MVP, PRKACB, SLC34A2, MSTN, TTC9, GNAQ, ZWILCH, ATP5F1A, HYAL4, PIR, TFAP2C, GAL3ST3, ZMIZ1, DHFR, PRR3, FOXF1, PROC, TIMCC, PPP1R15A, CSF3R, KLRC1, LAP3, AURKA, CABP2, ADAMTSL1, CCNB3, FBLN2, TFDP1, MON1A, ECT2, GREM1, LRP8, LSM1, ARMC9, DMPK, SULF1, LSM6, ZCCHC24, RETREG2, TPM4, JAK1, DEAF1, CARS2, TM4SF1, CRISPLD2, MCTP2, HPS3, CD3E, DFFB, IFITM1, PEX6, DICER1, FGF1, TIMM17B, KLC2, SUB1, PNISR, TPP1, ECHS1, CALD1, MYOG, NNMT, BID, CNR1, SUV39H1, PDLIM4, DDR1, IFIT5, M6PR, MAP4K3, PDK4, WDR45, TRPV6, SIRPA, RNF128, ERO1A, FANCA, GAS2, ZNF79, HAVCR2, DNAJB2, CD180, MTCL2, MYC, TMCC2, NFU1, CHAF1B, EHD2, MCCC2, KDM4A, HYCC1, BNIP3L, FHOD3, ARHGEF10, EPGN, FAS, CFAP69, KLF7, LPAR6, ZNF639, KRT15, JARID2, SNRPD3, KRT17, ENO3, MFAP5, NCK1, GJA1, DLG1, CIB1, CTSA, FOSB, SERPINI1, SRPX, PTAR1, CAP2, PSME1, CCDC80, PARG, CLSPN, PAQR3, COX4I1, YPEL5, BTRC, PVALB, TRA2A, CDK1, RPL11, RPL37A, DEPDC5

Column: 41467_2024_45902_MOESM10_ESM.xlsx-Tab3_GSEA_GMT_Gene_Set-Unnamed_69
Genes (220): HMGCR, TAF9, WDR25, GNA13, POLR2I, HSP90B1, POLH, GNAI2, BCS1L, PBK, ARID5B, KIAA1217, CD274, PADI4, RASSF3, GAD2, HOXA3, NRP2, CDK2, TPD52, LRRC14, VIM, SLC47A1, ARGFX, LMO4, BLVRA, ATG4C, FAAH, MAP10, INVS, EVX1, CHERP, CASKIN1, CFAP97, DISC1, CRYAB, CDK7, ITGB5, LPCAT1, DFFA, SPAG4, WBP1L, CERS4, HDAC5, TIMM23, PRC1, SLC25A31, SHTN1, HMGA2, CSGALNACT2, DHRS9, RIPOR3, BCAM, ECM1, PTEN, UBE2C, GLT8D2, SPAG11A, STEAP1B, DLGAP1, SHOC1, TRPM8, ATP2A2, EIF2S2, MYH4, MT1F, PNRC1, LTBP4, LAPTM5, ATP5F1B, FAM13B, HMMR, CD151, KRT19, VHL, CAMK4, ID2, CABP5, INAVA, PRKACG, CELSR1, GALNT18, FIRRM, TCF21, FYB1, CASK, ZNF317, ZNF117, HBB, LAMP3, PLA1A, CXCL14, COX5A, FLAD1, STON2, PMP22, PTPRJ, HECTD1, CKAP5, MBD4, NR0B2, IKZF3, NINJ1, ITPK1, DDAH1, HDX, SGK2, POU3F1, EIF3C, CCL2, GREM2, DDC, EIF4A2, RPL13, PRDX4, EIF5A, AFP, LMOD3, ARID3A, RPSA, PSME2, CREBRF, CD58, H4C3, DUSP4, DDR1, TAF4, TMEM158, ALX3, OLFML3, GRB7, CFAP57, HAUS4, ONECUT1, PHKB, CA3, BBIP1, CDKN1A, SDAD1, VAC14, KLRC4, AP4S1, FLCN, DSP, FBXW11, ABCA5, PSMA8, EHMT2, HGF, PRIM1, NTHL1, BAAT, UTP4, HDAC9, AMBN, RRAGD, SNRNP200, FIBIN, CENPF, CLEC4E, C20orf173, ALOX5, SNRPE, DIP2C, KRT18, CDC45, DIXDC1, RCOR1, STMN1, SIX4, TRMT11, RPL8, SOX2, DENND2B, KCNC4, FBXL16, KRT16, HRH3, ATAD5, DGKG, WNT16, IFI16, LIG3, BHLHE40, KPNA2, SHISA2, AGO2, PPM1E, JUN, SERPINF1, RINT1, SUPT16H, GATA2, GPNMB, DMKN, PRIM2, IL1B, LRP4, SSRP1, COBL, NEURL1, THBS1, CES1, EPHA5, SKP2, MCTP1, RGS20, FGF10, COL21A1, HCCS, KPNA3, ACOX1, SGK1, DUSP2, FBXO32, L2HGDH, MRPS31, HOXC5, EXOSC4, FADS3

Column: 41467_2024_45902_MOESM10_ESM.xlsx-Tab3_GSEA_GMT_Gene_Set-Unnamed_70
Genes (214): KIF20B, NR2F2, KLF4, NR4A2, RB1, CABS1, B3GNT8, EID1, TFB1M, DPY19L4, FIBP, FUT7, SGF29, CDK4, G0S2, CEP170, COX7B, TMEM164, NDRG1, PTPN7, MRC2, GIT2, KLF8, COG2, CDKN2A, E2F7, GDI2, MTUS1, ATF1, HMGB3, INSL3, KDM1A, GCH1, ADO, GATAD2A, FADS2, LRTM1, XPO1, FGF11, PRKAR1A, KIF21B, FAM53C, MET, PGM1, THRAP3, ATP5F1A, EIF4A2, CD44, GMPPA, HMGN1, F2RL1, TGFB2, TIMM44, PDK3, DDX42, MSANTD3, CTDSPL, RPL23, XRN1, RPL9, PIK3CD, DMC1, SYNE1, ARGLU1, ENO1, MTHFD2L, PPP2R2B, RYK, GADD45B, IGSF3, DIO2, GATA2, MYO10, MERTK, RHOH, PPM1L, CCND3, MYOM1, GCA, TCN1, CCL5, TMEM263, LAMTOR2, WDR26, FNDC5, NAP1L1, SLC7A5, WNT3A, POFUT1, DDX39A, DDIT4, MYO1D, PRKCB, BCHE, CCDC91, BACE2, CLINT1, AZGP1, HADHB, VPS72, DCP2, GOLT1B, MSH2, TM7SF2, RAB40C, LETM2, COL4A4, PAFAH1B1, ATP5F1C, ELFN2, IQGAP2, MTF2, PLEKHG1, POLA2, LAMA2, POLR2J, RPS27A, KLF6, KLHL40, POLDIP2, KRT17, GEMIN5, GATA1, SERPINF1, CRKL, GYPC, MAD1L1, AKR1C3, TBC1D8, SLC39A8, FN1, HGF, TERF2, SAV1, DEK, CD164, CCNG2, SLC6A14, EGR2, BCLAF3, ARHGAP26, GPC3, CLEC5A, BIK, TLE3, DMBX1, SORD, MTHFD1L, BLM, FST, SNRPF, CDC23, MLXIPL, ELAC1, PLXNB3, GAPDH, HMOX1, MLH3, DES, CDK9, CT55, NDUFC1, VAPB, AEBP1, CELA2A, JAK1, EPHB2, DISP1, SYCE3, E2F5, SYT17, OMA1, NUP43, PRICKLE3, HBS1L, PDLIM3, DACH2, C20orf203, RBP1, EPB41L3, MCM5, TET2, CREG1, CTBP1, HOXD3, RPL15, HSPA1L, E2F1, IRAG2, YWHAB, ZNF366, DYNC1H1, LRP8, PCDH15, PTPRD, RHO, RASGRP1, IL4, KMO, CKAP2L, DNTTIP2, GDPD1, APH1A, MEIS2, VPS28, CD247, DMTN, KRT34, PCK2, MEGF10, CLU, PTPRT, SDCBP, DPH6

Column: 41467_2024_45902_MOESM10_ESM.xlsx-Tab3_GSEA_GMT_Gene_Set-Unnamed_71
Genes (214): ADCY7, POLR2K, SPRR2B, ATF3, GALNT12, ALDH3A1, KRT8, GRWD1, PGF, COX5A, PSEN2, USP9Y, CDKN3, EPHB6, MYL12B, DEPTOR, LY96, SLC12A9, NADSYN1, EPHA3, KHDRBS1, HBEGF, CD44, ARL3, COCH, ADGRB1, CEACAM1, MAP7D2, ARHGEF10, CDT1, CDHR3, RPL23, ARHGAP11B, SLC24A1, COL13A1, GPD1, WASF2, ALOX12, NAA20, TLK1, ERCC5, TXNIP, IDH3A, HENMT1, GLUD1, MTHFD2L, DKK1, ETV4, ITGB1BP2, HIF1A, CHAF1A, LOXL2, REV3L, SNRPG, SMPDL3A, CORIN, TCEA1, RNF113A, BTG2, PRC1, DORIP1, FAS, MASTL, SOCS3, CAP2, GLRX, WNK3, CLSPN, PML, SLC25A34, STK33, PXN, DHRS2, CBLL1, PLPPR2, KIF5B, EBF2, MUC21, TRMT61B, IFT81, KRT75, ELMO3, NFE2L1, NLN, HSD17B2, TIMM50, SNRPD3, USP13, GNAS, PLIN2, EZHIP, HNRNPH2, VEGFA, CHST12, ATF7, BIRC3, TFAP2A, RBM25, DOCK2, PACS2, CD151, PTX3, KREMEN1, FEM1C, TPTE, ZPBP, STAT2, STK40, MMP15, CCNE2, AKR1C3, AIPL1, MIS18A, ENO2, RMI1, FGF12, DHFR, OSTM1, ZEB2, PEG10, H1-6, TNFRSF10B, TMEM45A, XRN1, ITGAV, COL18A1, HPD, TSC2, MEIS1, ZNF536, FDFT1, DNER, FSTL3, CRLF1, SORBS3, PDGFA, FSCN1, UCHL3, PPFIA4, CXCR4, RFTN1, NR0B1, SLC22A23, PLEKHG4B, SLC35F3, LMNB1, STAT6, C3, SORT1, KALRN, SCP2D1, PCNA, ISYNA1, GPAA1, PDK3, ATP5PD, APOBEC3F, CENPA, RBM38, CACNG2, RPL13A, PSMC3, RRAD, HMGB2, HOMER2, TFB2M, DYNC1I1, CAPN6, HNRNPA2B1, SESN2, CFAP53, EYA1, NDUFA13, NOG, RYR3, HACD1, MALT1, KCNIP4, KCNQ1, SLC9A6, WARS1, HK2, SPTLC2, PRKAR1B, KLF9, ESPL1, BCAT1, GFPT2, RPL17, NEUROD6, FNDC1, MAN2A1, CCND3, TSG101, EIF4E, ATP5F1B, HERC4, EFEMP2, PROK2, FRMPD1, HDAC3, HPGD, RAD52, CKS1B, ECE1, HSPA1B, DNAJC1, CLIP1, ATAD2, NACA, RASGRP1, DNAJB1, DLG1, FERRY3

Column: 41467_2024_45902_MOESM10_ESM.xlsx-Tab3_GSEA_GMT_Gene_Set-Unnamed_72
Genes (216): MCCC2, SLCO4A1, USP11, GEMIN8, KRT8, HTATIP2, BAMBI, TMEM44, NUP98, HOMER3, LTK, GADD45A, CD82, DPY19L1, ATAD2, DPY19L3, APIP, LMAN1, MED13L, GZMA, IARS1, NR1D2, CMIP, DNMT3B, LAMP2, ANKH, CDC27, KCNK15, SLC12A3, POLR2L, ECM2, TFDP1, PTTG1, CAV2, KIAA1217, BCAP31, MRPL30, RBM22, CUX1, NUDT2, APPL1, PRKAR2A, TGOLN2, MBNL1, BRD3OS, DDX5, LGALS9, VKORC1, OPA3, IGFBP7, FLT4, PRDX2, ENOX1, PDGFRL, HACD1, WDFY2, SLC6A3, CNN2, PA2G4, OCA2, NOLC1, RPL7A, PPP4R3A, CHRND, SLC5A11, TP53INP2, PBX2, DNMT3L, FBXL18, SBNO2, KHDC3L, MTAP, ENO3, GAK, DCTPP1, PPARD, RFC1, SH3RF1, FZD9, SEMA3A, CYP27B1, SPG7, ATP5F1D, GALNT15, FGF13, SLA, QDPR, DDIT4L, NUP93, HNRNPC, TRIM37, RUMY4, ZMYND11, GRK3, PCDH17, TMEM131L, FUT8, CD163L1, MEIS2, MAP1B, TRIM28, TMOD1, IER5, PRSS23, PMAIP1, ERBB2, PSMC1, GPS1, ORC1, TIMM9, NDUFB8, POLI, RUNX3, DHFR, BABAM2, CREM, HDLBP, RRP15, CACNG3, ACTR1A, NDUFS1, CDH13, CERK, CCHCR1, YEATS2, DDX39B, LHX6, NAPA, SLC2A6, HMGB2, STAU2, ANP32E, GAPDHS, CMPK2, DHX58, LYSET, LGALS3, GPC4, PITX2, HPSE, CHST4, LAMA4, GAA, DLC1, C1R, DHCR7, CRABP2, CFH, CCDC174, MYH10, SPAG9, HCFC1, MT1F, KDM4C, CHAF1A, TRDN, PACS1, KYNU, CPED1, DOK5, JARID2, IL6ST, HMGN4, CEBPZ, DCLK1, DZIP1, MEF2C, SPTBN2, PDHA1, TPM2, TLCD3A, GADD45G, SSRP1, COX7A1, EIF5, ATG5, RAPGEF1, MZT1, ZNF385D, LSP1, FEZ1, DLGAP1, SQSTM1, CORO7, ECPAS, TMEM45A, HSD17B1, MAL, PIAS4, CCN2, HK2, CD9, HSPA1A, ZFP36L2, MRS2, FADS3, LPCAT3, ATP5F1C, CA2, ZNF248, PAFAH1B1, CCND2, SPATA13, SLC35A5, SRPX, FLNC, CYP2C18, TPM1, CORO1B, CHCHD4, PSMD1, PPP2R2C, TEX44, ARID3A, RPL18, UBXN11

Column: 41467_2024_45902_MOESM10_ESM.xlsx-Tab3_GSEA_GMT_Gene_Set-Unnamed_73
Genes (213): DPF3, ECT2, MAP3K2, EGFR, SRM, IL7, GATA1, TCF7L2, TFAP2B, HOXC8, TOB1, SYK, IL1A, CDK2AP1, UTP18, GPR75, RP2, DNAJB9, KRT8, ARSA, HEY1, CENPA, GJA1, BMF, NAPG, BRINP3, NOS1, CRIP1, SH2B3, MYT1L, APLP2, SMAD6, RACK1, TUBG1, TEDC2, SEMA3B, CACNG5, NRIP1, VMP1, TAF1C, PRKAR2B, MSRB1, GRIN2A, MMP14, SLBP, BMP7, FGF14, CDK1, SORD, MEX3B, TRIB1, HSPA2, IDH2, MSL3, LAMA2, LST1, PF4, VTI1A, SLC6A2, ERBB3, KRI1, UBR1, TNFSF11, VEGFA, SERTAD1, HMGN3, TSPAN13, RPA1, STPG4, BCAN, ARGLU1, NR4A1, PPP2CA, RPS26, HEATR1, TAC1, CKB, CYP3A5, BIN1, GABRA3, GATB, RPAP1, WDHD1, INHBA, EFNA1, BMP6, CMTM3, PANK2, ZNF595, RFC2, TFDP2, SNAPC3, KRT9, DZIP3, DLX1, ELK3, CFD, CDKL2, ATL2, FEM1C, TSPAN6, DYNLRB1, LITAF, ECD, ANKRD2, GOT2, CNN3, TOMM22, RPL18A, CCDC92, NOSTRIN, CHST2, HCAR2, NINJ1, JAG1, FERMT2, RYR1, GPR65, ADGRA2, ZFP36L1, PDK4, EFEMP1, PTGER4, MT1F, RNF123, SORBS2, RPS15A, P4HA3, DNAJB11, CNOT10, DMKN, MRPL19, CDC14B, KMT5B, GATA6, ATG101, C14orf119, CCAR1, OXTR, CORO1A, SUPT4H1, GNAI3, H4C5, EMC6, YBX2, DNAJC18, AMY1A, TXNIP, ASS1, BDKRB2, ARRB1, DDX10, REPS2, IMMT, FAM153A, PRR11, ME1, SKIC8, CD248, ANGPTL4, ABCG2, CEBPG, GSPT1, HBP1, EVC, PDGFA, MYO1E, NDUFA8, CITED1, FZR1, CHMP4B, ARIH1, RAI2, PELP1, PYGM, WRN, CENPE, VIPR2, GRIA2, SLCO4C1, AGPAT3, TXN, ELL2, SAPCD1, PCNA, ABCB6, MSANTD4, COL11A1, H2AZ2, ICA1L, ATP5F1E, HNRNPD, LOXL4, CCP110, LGALS4, DDIT3, ECM2, THAP1, ACTL8, ETS1, SPON1, CDC42, PSMG2, DDR2, LUM, ARL6IP5, ERO1B, DNAJC10, ANG, RERG, RAB27A, EPPK1, NBPF9

Column: 41467_2024_45902_MOESM10_ESM.xlsx-Tab3_GSEA_GMT_Gene_Set-Unnamed_74
Genes (215): SH3PXD2A, CCDC9B, GEMIN4, CNR2, YIPF4, EIF2AK4, ME2, PHLDA1, DNAAF1, F3, TMEM45A, MAGEA3, ARSB, MYO1B, CDC34, DTX4, NKX2-5, RPS19, PPP1R10, NIT2, STRIP2, KRT9, ITPR2, MYOD1, SYNPO2, ARL2, TBX2, ZNHIT1, ATG16L1, CRIP2, CYTH2, CRMP1, LHX6, DNAJC22, DKK1, HDLBP, NECAB1, FOXL1, KYNU, HECTD1, ATP2A2, SMPDL3A, PRPF38B, FADS1, MBNL1, SUPT5H, HEATR1, IFI16, TARBP2, EIF4A3, CDH22, DNAJB2, NEK2, SOD2, INPP4B, MAP3K8, ROR1, CENPM, EVL, TAPBPL, AMFR, TNNT3, CEBPD, ICAM1, CCAR2, EPAS1, P4HA1, KIN, MFSD2A, RIC8A, CNN3, CPD, TGFB1, AMD1, EXOC5, CNOT6L, AIF1, MINPP1, RFC3, BDKRB1, ENAH, PCARE, DEPDC1B, SERPINB10, TOMM40, DMKN, NOX4, PTBP1, IL1RN, GNA13, TET1, VASP, PPP1CC, KDM5C, TP53I3, FLVCR1, GEMIN6, SLC52A2, KRT18, MRI1, AKAP9, COL4A1, GDF5, COL4A5, DUSP5, VPREB1, SIRPA, HSPA1A, POLD1, EIF4EBP1, DLX2, LMNA, KCNJ6, CD248, SIL1, ESS2, PAPPA, CLDN12, COX6C, MOB4, CATSPER4, GRB10, MSRB3, UCHL5, SF3B5, FGF16, TAF12, PRKCA, EIF3C, REPIN1, MAP3K20, DTNB, LAT, TNS3, CAPN7, KPNA1, BAG3, GJC2, ATP5PB, PLAAT4, DDIT4L, DNALI1, PZP, NEDD8, DLD, CBX7, FHL1, H2AC17, DDB2, GNE, BCL2, CENPC, ATP5PD, ORC5, CKM, KIAA1549L, PPP1R14B, BMP2, GALNT5, SCEL, EPB41L5, EVC, LUZP4, STMN1, MAGEA6, TRIAP1, CEBPZ, FBLN1, RPL19, ITPKA, BUB3, RPL28, PLA2G12A, PSD3, DAB2, DEFB135, GNB5, GINS3, HNRNPM, CD274, EDA2R, ACOT7, ATP1A1, ERBB4, IDI1, THAP10, NUCB2, COPB2, CCNG1, GABRQ, MTHFD2L, ZNF215, ESRP1, HMMR, LCN2, SRF, HSPB2, RPS27, EPB41, CNOT1, MCM4, GRK6, KRTAP4-12, PPP2R2B, OASL, PCSK6, COTL1, GOT2, TSPYL1, PCED1A, ITGA4, EDN2, H1-0, PSMC4, STAMBPL1

Column: 41467_2024_45902_MOESM10_ESM.xlsx-Tab3_GSEA_GMT_Gene_Set-Unnamed_75
Genes (210): NDUFS6, DPY19L1, RPL21, TUBG2, LRRC2, C1orf54, RUNX1, TARS1, TIPIN, KDM3A, NMNAT2, OPTN, SHCBP1, AK4, SERPINB2, KIF22, RNASE4, CD24, FUCA1, SLC2A1, RBMX, OPA1, CARD8, COL15A1, ACTA1, CHAF1B, CCT4, ANXA1, KRT7, ATG4C, B4GALT2, VASH2, HAT1, CRELD2, ASF1B, PGS1, CYC1, GAL3ST3, MCM7, F2R, GADD45B, PABPC4, CNOT2, CRYAB, SLC16A1, TPM3, PRDX4, TNFRSF10B, CNN2, CLTA, GTPBP1, HNRNPR, NR0B1, MED1, STS, PKP1, SPESP1, TSC22D2, MSANTD3, KASH5, NFKBIZ, GNPTG, GFPT2, TM4SF20, IFI27L2, BCAN, ICA1, ATP5PD, BMP6, CITED2, RNF39, TRIM14, KRT19, RASGEF1A, RFC4, DOK4, CELF2, KCND2, ZNF93, SLC25A13, LRP5, S100A2, GSTM1, SNU13, MYORG, RHOQ, HIC1, ZNF574, MID1, OGT, PHLDB2, MAPK10, MYC, GGT1, TM4SF1, GRIA3, NIN, YKT6, ACAT2, C8orf33, CLPS, WDR81, FGF17, WARS1, TNS1, RPS6KA5, ARSD, BLVRB, ACAP1, RNF126, CMTM4, COMMD2, UQCRH, WWC1, CCDC91, DARS1, SUGP1, PBK, IFIT1, SIX1, CRIP2, SIGLEC7, ATPAF2, SIX5, IL36G, G0S2, BCL2L13, ATP5MC1, PCMTD2, EMP3, PTPRU, SMC1A, CCNE2, PRKCD, DTYMK, UCHL1, FAHD2B, NASP, CYP1B1, RPS25, ZCCHC24, SLC17A7, PLEK2, LIN28A, TRAP1, DPYD, BBS2, CPB1, EPPK1, UBA52, SLC38A2, KCNV2, RBL1, TOX, RECQL4, DOP1B, LCOR, CD247, YTHDC1, HEATR6, POLH, MAN1C1, NOG, ARL4D, BICRAL, TRIL, MPI, PLK1, NPAT, EYA4, TAF1, PTTG1IP, CAMK2B, CD96, ERN1, CD55, USB1, ZNF587, TPM4, ZC3H6, POU3F2, ARHGAP4, STMN2, ZNF395, SCD, DMRT2, CDK2AP1, GUSB, FMNL1, EPCAM, CCDC174, RPS6KA6, RNF128, ASCL3, MYL12B, ELAVL2, IGFBP7, CFL1, CUL3, CEP290, EFNA2, ZMAT2, DEFB136, ANTXR1, OPN3, FABP6, HIF1A, DFFB, TTC33, EIF5

Column: 41467_2024_45902_MOESM10_ESM.xlsx-Tab3_GSEA_GMT_Gene_Set-Unnamed_76
Genes (213): ENAH, ADH1B, EDN2, PEAK1, KLC1, IGF2, TMPRSS4, F3, TJP3, PRPF6, GADD45A, CEP68, COG5, TGFB2, ATF3, NR4A2, VLDLR, RFTN1, PANK2, FGF18, DPY19L1, GNAS, NFKBIL1, DDX3X, MYC, MSX2, PRDM12, RPL22, CEP55, ITPR3, ADAM17, DKK2, SLC1A4, TNNI2, BASP1, RPS29, KRT14, CDK19, HMGCS1, DIRAS2, HASPIN, OSGIN1, SMAD6, APOA2, BRD3OS, CNIH4, COLEC12, MAGIX, TXK, RBMS3, NFIL3, ALDH18A1, PRKAB1, IRS2, CACNA1H, NELL1, CLCN5, CNOT6, BEST1, ATR, NRCAM, ATP5MF, TM4SF18, TSFM, GNA15, CCDC172, ATP5ME, LSM2, KLHL41, TNFRSF17, KIF3B, CCT5, HSPA6, PAGE1, HLA-DMB, IL36A, LY9, RPL23, CFB, EIF3CL, IL36R, GLIPR2, CTSE, MGAT2, HACD1, ZNRF3, FAM177B, F2RL1, CHAF1A, OSMR, GINS1, PRKCE, IFI30, NPFFR1, ECE2, CYB561D2, PKMYT1, DUSP10, IGSF3, KMT2A, PLAGL1, SLC48A1, IFRD2, TLR2, LMO7, DSTYK, BBLN, SUCLA2, SACK1A, KNSTRN, TAF4, TK1, RAN, CALR, NUDT21, TNNT3, HVCN1, STMN4, GCK, AGER, DYDC1, SCARB1, DR1, XPO1, XAF1, BAALC, KCNJ8, KCNQ2, TEX55, PARG, TFPI2, ANKS1A, EDN1, EXOC5, MYL9, INSIG1, PRR32, YWHAZ, METRN, HBP1, LIMA1, DIO2, TTF1, ZNF532, LNPEP, CETN2, RBM25, TFAP2A, PHF20, MSI2, RIMKLA, SNX20, GLCCI1, SHC1, HAP1, ILF3, CDC40, HNRNPU, FNDC5, SLC25A11, HIF1A, COL3A1, BMP2, MTERF1, FOLR1, EOGT, CXCL8, APOBEC3B, FERMT1, GSTM2, AP2B1, HOXA1, C1orf198, NID1, JOSD1, NDUFB8, BCAR1, H2AC25, RFC5, CRMP1, H3C4, HEY1, DHRS2, ARID4B, GOLGA4, LRRC75A, CDA, CDK2, DOK5, ABCB7, ISG15, PLSCR3, DDX46, KIRREL1, CRY1, ARMC6, CDC42EP3, FAM110A, MAN1A1, TROAP, RDH12, CRYGS, PHYHD1, USH1G, FUT8, TFAM, HOXA2, COL9A2, SEC24B, ERN2, PTHLH, SENP5, TOP1

Column: 41467_2024_45902_MOESM10_ESM.xlsx-Tab3_GSEA_GMT_Gene_Set-Unnamed_77
Genes (210): ISG20, DENND2A, TGFA, DHX16, CEP57, TNFRSF10B, THSD7B, TFAP2C, LY75, SERPINE1, STOM, FAS, CHAF1B, IGF2BP3, POLD1, ID4, DDIT4, PTBP2, PAX1, UBE2D1, OOEP, NDUFC1, ECHS1, GLT8D2, ATOSA, ATP6AP2, ERBB3, ARMC7, CCR4, FOXN3, SOCS3, EFR3B, CAV1, CYTH2, NR1H4, PKMYT1, NUP133, HOXC5, EXOSC10, ATP5MG, ATP5PF, THAP1, CYP1A1, FABP5, NCAN, IGHMBP2, DPP7, ETS1, TNFRSF11B, JPH2, CPA4, CDC42EP2, JAKMIP2, RRAGD, AKAP9, IL7, SRSF1, GSN, SEL1L3, CFAP144, FGF13, COTL1, SNRPD2, PYY, DNAJC5G, LMNA, DDR1, IER5L, FOSL2, SLC39A4, STRN3, RPS29, AURKB, USP46, NDNF, MCM2, CXCL10, MCOLN1, RRM2, CX3CL1, DOK1, PRKAB2, LMOD2, SH2D3C, KCNC4, ACTR3B, ACYP1, CNOT7, YWHAB, RPSA, CC2D1A, SET, MT1HL1, CDCA8, EDC4, NR0B1, GRPEL1, BAZ2B, AASDHPPT, PADI3, RBM24, CCDC83, SNTB2, ADM, ARHGDIG, ANK2, RGS10, SMAGP, H2AC6, SLC3A2, SMN1, TNS4, ZNF217, SMARCC1, SLC40A1, CFDP1, ATP5ME, BARX2, ITGBL1, FSHB, FMR1, P4HA2, METRNL, SQLE, COL23A1, CWF19L2, MARK4, UBTF, HHIP, FLVCR2, GULP1, KPNA1, DHX8, CTBP2, VIPR1, CFB, CSPG5, CTNNB1, SGCE, PRMT9, AURKA, MAN2A1, NOS1AP, TFG, GTF3A, BMP2, CDC7, CAPZA2, ST6GALNAC4, ARID5B, C1orf21, SNUPN, MRPL12, MIOX, TUFM, TAF4B, CNBP, INPP5D, FGFR2, DCK, PRPS2, PLEK2, ODAPH, RTCA, H2AC13, FGF19, DRGX, PRKCG, ITGA5, ANP32E, SHC3, RPL23A, IFNB1, GCNT3, BHLHE41, RPLP1, CNKSR1, SLK, KDM6B, NR4A2, TRNP1, STRIP1, STYXL1, OTULINL, TMSB4X, IRF7, DNAJB4, ZDHHC23, GPR143, SLC5A7, HNRNPUL1, KCNJ4, ALDH3B1, MCM5, CYFIP2, STAM, SLC26A2, PRR27, PFDN1, CD68, DMTN, TP63, CSE1L, THEM4, USP19, STYK1, ELAVL2, SRI, MYCT1, ETFB

Column: 41467_2024_45902_MOESM10_ESM.xlsx-Tab3_GSEA_GMT_Gene_Set-Unnamed_78
Genes (208): GSS, STEAP1, CCR2, CALML5, VAX2, SMARCC1, SOX2, SLC4A8, ESPL1, SCYL1, CST6, GSN, AMPD3, C1orf226, DTD1, FABP5, CH25H, CDC14B, B4GALT4, NEUROD1, NR4A2, CHRNA1, FASTK, RPL6, ILK, PRKD2, USP1, EGLN1, BMP5, ZBTB5, IFI44, FGFR1, EGFR, SEMA6A, IGFBP5, DPRX, SRSF2, RPAP2, GLRA2, DYNLL1, EXOC7, EHD1, TXNRD2, EFNA3, PAN2, FGF2, CDC20, SLC1A2, SPON1, YWHAZ, DAAM2, FAT1, BRCA1, DCAF12L1, TRIM45, EVI2A, FOXK2, CNGB3, DTYMK, STAR, SMARCA2, KCNN4, CANT1, TOP1MT, VAMP3, TAF12, TRIB1, CCDC86, RIT1, ACTR6, SDHA, CSF2, DPM3, ZNF436, HNRNPC, COL4A6, CGA, POLR3K, RAB5C, ATP5PO, IFIH1, BTD, C10orf143, H2AJ, CACNG1, FCMR, MGP, DDAH2, VCAN, POP4, KPNA3, NUF2, INSM1, ETV5, U2AF1, TRPM4, SERPINB7, HMX3, CSGALNACT1, TGFB1I1, HSBP1, COPZ1, ARPC2, SCAF11, FAM221A, ZHX3, ID1, CHEK1, SNTB1, GDPD2, PTBP2, TMCO6, ADSS1, CHCHD1, SOCS1, MAGEB2, CHAC1, ARHGEF2, UCK2, ASNS, UTRN, IL1RAPL1, APC, FAM120C, INCENP, HSD17B10, STRADB, NUP205, HEY1, RCBTB2, HDAC5, DNAJC13, CXCL1, WDR77, EIF2S1, RPS27A, NEK9, FHL1, FGF13, SCN9A, DSEL, SLC26A4, TMEM145, ITPR3, RETSAT, CDH12, PDHB, JAKMIP2, BIN3, ABCG1, IFRD2, COBL, DCANP1, IL10RB, LRP8, CYB5R2, TAF5, NR4A1, SCN2B, CBX4, HDGF, IGFBP3, LPL, CRYZ, ARSL, DCAF16, BCOR, TPM1, CCKAR, C20orf141, NRARP, HSPA4L, ABTB2, ABCA12, TFAP2A, SLITRK5, CAB39L, HSPA9, TUBGCP3, TCAF1, CFB, VPS11, FCER1A, GXYLT2, MME, XPNPEP2, ARL8A, RPL24, WT1, MRPL42, KLHL5, INSIG1, HMGN2, AURKB, MATN2, COL2A1, H2AC8, MYL6B, SNAP25, ALDH3B2, DCPS, MAPK1, DEPTOR, CUL3, CRIPT, FAM13A, ACP1, GSPT1

Column: 41467_2024_45902_MOESM10_ESM.xlsx-Tab3_GSEA_GMT_Gene_Set-Unnamed_79
Genes (207): ZFP36, HSP90AA1, KHSRP, NT5E, TASOR, GPC3, RNPC3, SKA2, POP1, CCNE2, TPBG, LAS1L, DPEP1, RGR, TSBP1, KRT1, H1-0, ZNF408, IMPDH1, GNG2, PFKFB3, MAMLD1, RPS6KA6, SMAD7, IDI2, CFB, NFE2L2, PRPF38A, DOK2, NEUROD4, PPFIA4, GCHFR, TLR5, PRKN, TIMP2, IFI30, GALT, SORD, NUP54, ABCC3, SETD5, EMX1, ZNF281, FYN, DLGAP5, TSHR, FCHO2, WNT6, C22orf31, LONRF2, RASGRP2, TLE4, CHERP, PCCA, SOCS7, DCT, DUT, YBX1, PPA2, CPEB4, LPAR4, ITGA4, PKIB, TMEM14A, MYBBP1A, UBE2T, FGFR4, FKBP6, KDM5D, MTDH, CLP1, TRIM37, GNAS, TET2, XPO7, CEP57, REEP5, VIPR2, BNIP1, CCL1, DCN, MAFG, TECRL, TNNT2, DCAKD, CALD1, RTF1, PRKACG, PARD3B, CKS1B, EIF2A, MAP1LC3B, FAM149A, ISOC2, MRE11, ZSWIM8, TRIB1, TUBB2B, FRAT2, F2RL1, INSIG2, PPIF, KCNMA1, VDAC1, CYCS, CREB5, DGCR8, BIRC7, IL1RAPL1, CTSH, DNAJC3, NCAPD2, MTMR4, PBK, RPL6, FREM1, ACE, WDR62, HMOX1, EPHB4, MMS22L, CRYL1, POLQ, INVS, IL13RA2, COLEC12, HIF3A, PKIA, FBXL6, GLTP, PKP4, EPHX1, CHRDL2, FOXP1, GYPC, CDH13, TBX1, NDUFAB1, ARHGDIB, PAFAH1B3, PRIM2, C2CD2, FILIP1L, TIPARP, NR4A2, MKNK2, DDR2, CHRNA1, SPATS2L, MXD1, PRPF31, DHX29, NRARP, VAMP8, UCHL3, NPPB, CHL1, PAX2, DPYSL3, PDCD10, E2F1, PXN, FYB1, ING5, KDM7A, FARP1, PIPOX, SATB2, PRPF39, EFR3A, ARSF, IRF8, CLASP1, ALPK1, ATP2A3, PDE4B, CYB5B, SULT2B1, ATP6AP1, DST, BAG2, PTGS1, FABP5, POMT2, WEE1, RPLP0, PECAM1, SERPINE1, MAPK3, CBX5, VWA8, TNFAIP8, SRSF3, ARPC3, PTGER4, ATP5MF, FAM171A1, TAF6, HNRNPC, SEC11A, SORBS1, ATP6V1G1, RPL26, ENDOD1, CD24, VEGFA, FGF20
